Paper: PMC5642548
Gene lists read by software from the paper's tables and supplementary files (Rummagene). Names were converted to human gene symbols, whatever the organism studied; row order is not kept.

Column: oncotarget-08-70214.nxml--Gene
Caption: from CRC tissues and cell lines using Trizol reagent (Invitrogen). cDNA was synthesized using **1**  Primers for RT-PCRACTINTGIF1CCND1C-MycAXIN2DKK1SMOC2SMAD7PAI1SNAIL1
Genes (8): AXIN2, CCND1, DKK1, SERPINE1, SMAD7, SMOC2, SNAI1, TGIF1
